Source: Rummagene, which extracts columns of genes from supplementary tables. Genes are given as human symbols even where the study used another organism, and not in the table's order.

Genes (5): FOXP3 IKZF2 IKZF4 IL2RA TNFRSF18
Column: Table_1.docx-0-Gene
Caption: Click here for additional data file

Genes (6): CTLA4 HMOX1 IKZF2 IKZF4 IL2RA TNFRSF18
Column: fimmu-12-642678.nxml--Gene_Name
Caption: Roche, Switzerland were designed using Assay Design Center Software (Roche) and are listed in **Table 1**  Sequences of primers used for real-time PCRGAPDH*FoxP3CTLA-4IKZF2IKZF4IL2RATNFRSF18Tet2Runx1HMOX1

Paper: PMC8044853
